Gene lists read by software from the paper's tables and supplementary files (Rummagene). Names were converted to human gene symbols, whatever the organism studied; row order is not kept.

Genes (84): A2M ABCA2 AHR AMH ATF7 BCAN CALM1 CASP8 CASP9 CCDC85B CDK5RAP2 CEBPB CEBPG CHD3 CKB CLU CNTN1 CNTN2 COL1A1 CPE CREB1 CREBBP CREM CTNNA1 CTNNB1 DDIT3 DLG1 DLGAP1 DYNC1H1 DYNLL1 ELF4 FASN FEZ1 FOS GDNF GFAP GOLGB1 HIVEP3 IGFBP2 IKBKG INS-IGF2 INSR IRS1 IVNS1ABP JUNB JUND KIAA0408 MAF MAFG MAP2 MEN1 MMP2 MTA2 MYB NCOR2 NFKB1 NRP1 NRP2 OSBP2 PCSK5 PFN2 PKN1 PLEC POLR2A PTGES3 PTN PTPN12 RABAC1 RBM48 REST RIPK2 RPS16 RUNX1 SCAND1 SLC1A3 SLC22A1 SLC25A6 SP1 TAF9 THRA TNFRSF1B TTR UBE2I ZFPM1
Column: srep31603-s5.xls-CD4_0-CREB1
Caption: Supplementary Data S4

Genes (94): ADAMTS1 ADGRB3 AHDC1 AHR AKR1B1 AMH ATF7 BCAN CCL3 CDK5RAP2 CEBPB CEBPG CHD3 CNTN1 CNTN2 CPE CREB1 CREBBP CREM CTNNA1 CTNNB1 DDIT3 DDR2 DLG1 DLGAP1 DYNLL1 FOS FRYL GAP43 GDNF GTF3C1 GZMB HMOX1 IKBKG INS-IGF2 INSR IRS1 IVNS1ABP JUNB JUND KCNA3 KIAA0408 LAG3 LRP2 MAF MAFG MED25 MEN1 MMP2 MTA2 MYB MYO10 MZB1 NCAN NCOR2 NFKB1 NRP2 NTRK2 OSBP2 PCSK5 PFN2 PGF PHIP PKD1 PKN1 PLEC PRR7 PTN PTP4A1 PTPN12 PTPRZ1 RIPK2 RPS10 RPS16 RUNX1 SAFB SLC25A6 SOCS3 SP1 SPARC SPEN TAB1 TAF9 THRA TIMP4 TNFRSF1B TRRAP TTR UBE2I USF2 USP9X UTRN VIM ZNF24
Column: srep31603-s5.xls-CD4_0-VIM
Caption: Supplementary Data S4

Genes (148): ABL2 AFF1 AFF4 AKAP11 AKT1 AKT3 AR ASCC3 ATM BATF3 BCL3 BCL6 BDP1 BIRC6 BPTF BRCA1 CCL5 CCND1 CCR5 CDC25B CDC34 CDC42 CDK12 CDK6 CDK9 CDKN1B CEBPB CHEK1 CKB CNOT1 COPS5 CSF2RA CSNK2A2 DCP1A DHX9 DNAJA3 DNAJB9 DPYSL2 DYNC1H1 EGFR EIF3J ELF4 EP300 EPHA2 ERBB2 ERBB3 ESR1 ESR2 ETS1 FCER1G FCGR2A FOXO3 FRYL FSTL3 GCN1 GOLGA3 GOLGA4 GSK3B H2AX HDAC2 HIVEP1 HMGB1 HNF4A HSPA1A HSPA8 HTT HUWE1 IGF1R IKBKE IKBKG IL6ST IRS1 ITCH JAK2 JUNB JUND KCNA2 KDM5A KIF20B KIF5B LNPEP LYST MAFK MAPKAP1 MECP2 MED1 MGA MIA3 MIF MNAT1 MYB MYCBP2 MYH9 MYL6 NCOA1 NCOR1 NCOR2 NDUFA13 NFKB1 NFKB2 NR3C1 NR6A1 NRIP1 NUCLEOLIN NUDT21 PARP1 PGR PIAS1 PIK3R1 PIN1 PKD1 PML PNRC2 POLR2F PPARD PPARG PRKCZ PRKDC PTK2 PTK2B PTMS RANBP2 RARA RB1 RBBP7 RBM48 RELA RORA RPS21 RUNX1 SLC35G6 SMAD1 SMAD4 SMAD9 SMARCA4 SMG6 SNRPE SRC SRRM2 STAT3 STAT5A STMN1 SYK TAF1 TERT TRIP11 UBE2I ZBTB6
Column: srep31603-s5.xls-CD8_0-JAK2
Caption: Supplementary Data S4

Genes (150): AR BRCA1 CCND1 CCR5 CDC25B CDK6 CDK9 CDKN1B CEBPB CHEK1 CKS1B COPS5 COX17 COX5B CUL1 DHX9 DNAJA3 EGFR EP300 ERBB2 ERBB3 ESR1 ESR2 ETS1 FLT1 FOXO3 FRY FSCN1 GOLGA4 GOLM1 GSK3B H2AX HDAC2 HECTD1 HERC2 HEXIM2 HIF1AN HMGB1 HNF4A HSPA8 HTT IGF1R IKBKE IKBKG IL6ST IRS1 JAK2 JUNB JUND KDM5A KIF1B KIF5B KRTCAP2 LGALS3 MACF1 MAFK MAPKAP1 MED1 MED13 MIA3 MID1 MIF MKNK2 MNAT1 MRPL36 MYB MYH9 MYL6 MYO9A NBL1 NCOA1 NCOR1 NCOR2 NFKB1 NFKB2 NR2C2 NR3C1 NRIP1 NSD1 NUCLEOLIN NUDT21 NUMB PAK6 PARP1 PGR PHIP PIAS1 PIK3R1 PIN1 PML PNRC2 PPARD PPARG PPM1L PRKCZ PRKDC PRR7 PTK2 PTK2B RARA RB1 RBBP7 RELA RICTOR RORA RPL13 RPS10 RPS16 RPS27L RUNX1 SETD2 SH2B2 SIN3A SLC35G6 SMAD1 SMAD4 SMAD9 SMARCA4 SMG1 SMG6 SMURF1 SNX29 SOCS1 SOCS4 SPAG9 SPEN SRC SRRM2 STAT3 STAT5A STUB1 SYK TADA3 TAF1 TCF20 TERT TNKS TOB1 TPR TRIP4 UBE2I UBE3A UBR5 USP34 USP9X UTP20 VCL XRN1 YWHAB ZBTB6
Column: srep31603-s5.xls-CD8_0-SH2B2
Caption: Supplementary Data S4

Genes (62): APEX1 ATP6V0C BAG6 BASP1 BIRC5 BORCS8 BRCA1 CCDC85B CCNB1 CCNB2 CDK1 CDK4 CDKN1A CDKN1B CDKN2C CEBPB COPS6 COX17 CREBBP DDIT4 EDF1 FOXO4 GADD45A GADD45G GAPDH H2AX H2AZ1 H3-3A H4C16 HIF1A ID3 JUN JUNB KAT2B MAP3K1 MARK3 MDM2 MEF2B MIF MRPS12 MYB NFKB2 NR1H2 PAX5 PHYHIP PIM1 PSMD11 PTMA RABAC1 RBM48 RIPK3 RPLP1 RPS21 RPS24 S100A8 SAT1 SEL1L3 SETDB1 SNRPE SNX6 TNFRSF17 TRAF1
Column: srep31603-s5.xls-B_0-SUMO2
Caption: Supplementary Data S4

Genes (72): BORCS8 CCNB1 CDCA8 CDK1 CDK4 CDKN1A CDKN1B CDKN2C CNOT7 COPS6 COX17 CREBBP FAU FOXO4 GADD45A GADD45B GADD45G H2AX H4C16 HIF1A HIF3A JUN JUNB JUND KAT2B KRTCAP2 MARK3 MDM2 MYB MYBL1 NDUFA6 NFKB2 PAX5 PHYHIP PIM1 PLK1 PML PRG2 PRR7 PSMD11 RBBP4 RIPK3 RPL13 RPL18 RPL35 RPL35A RPLP2 RPS10 RPS13 RPS16 RPS18 RPS19 RPS24 RPS27L RPS7 RXRA SAT1 SET SETDB1 SKAP1 SNX6 SUMO2 TEX11 TPT1 TRAF1 TTR UBC UCHL1 UNC119 VCL VTA1 WDR89
Column: srep31603-s5.xls-B_0-JUN
Caption: Supplementary Data S4

Genes (8): CAMK2A ETS1 FOS GRIN2B HSPA1B JUN MAF SOX9
Column: srep31603-s5.xls-CD4_5-ETS1
Caption: Supplementary Data S4

Genes (8): ETS1 FOS GRIN2B HSPA1A JUN MAF PAX5 SOX9
Column: srep31603-s5.xls-CD4_5-MAF
Caption: Supplementary Data S4

Genes (25): APLP1 ATF4 CCL3 CCL4 CCR5 CREB1 CRMP1 DLG5 EEF1G FANCF FBH1 FOSB HNRNPH3 JUN KAT5 MAP3K1 MARK3 MED1 PPARA RACK1 SCAND1 SETDB1 STAT3 THRA UTP14A
Column: srep31603-s5.xls-CD8_5-MAP3K1
Caption: Supplementary Data S4

Genes (31): CCR5 CREB1 CRMP1 CSF3R FOS FOSB GSTM4 GZMK HNRNPH3 JUN KAT5 LMNA LRP1 MARK3 PFN1 PIM2 PPARA PPM1L RECQL5 RPL35 RPL4 RPS23 RPS28 STAT3 THRA TK1 TOB1 TRIB3 TTR UTP14A ZNF24
Column: srep31603-s5.xls-CD8_5-RPS16
Caption: Supplementary Data S4

Genes (90): A2M ADAM15 ADRB2 ALOX5 ANXA2 APP ARR3 BIRC5 BTK CBLB CCL3 CCL4 CCND1 CCR5 CD40 CD63 CDC5L CHRM4 CIITA COL2A1 CST3 CTSB CXCR4 DAXX EEF1A2 ERBB3 EZR F2 FADD FASLG FCER1G FGFR3 FGR FLT3 FN1 FOS FUT4 GNAI1 GRAP GRB10 GRB2 GRK3 GSN H4C16 HCK HGFAC HSPA1A IGF1R ITGB2 JAK2 JAK3 KCNH4 KCNIP3 KIT KLF4 KMT2A LMNA LMO2 LYN MAPK11 MELK MET NLRC4 NPHP1 NR3C1 PAK1 PDCD6IP PLAC8 PLCG1 PLXNB1 PPIA PRKAR1A PRKCA PTK2 PTK2B RACK1 RASA1 SELL SHB SPI1 SRC STAT1 STAT3 STAT5A STAT5B SYK TGFB1 TGFBR2 VCAN XPO1
Column: srep31603-s5.xls-CD4_15a-CBLB
Caption: Supplementary Data S4

Genes (81): ALOX5AP APP ARR3 CCR5 CDC5L CTSB CXCR4 DAXX EEF1A2 F9 FADD FASLG FHIT FN1 FOS GDNF GRAP GRB2 GSN H4C16 HCK IGF1R IL10 ITGA2B ITGB2 JAK2 JAK3 KCNH4 KIT KMT2A LAT2 LYN MAPK11 MARCKS MERTK MET NR3C1 NRIP1 PADI4 PAK1 PDCD6IP PLCG1 PLXNB1 PPIA PRAM1 PRKAR1A PRKCA PSEN2 PTK2 PTK2B PYCARD RASA1 RGS18 RGS2 RNASE6 RND3 RNF130 S100A8 SELL SH3KBP1 SHB SIRPA SPINT1 SRC STAM STAT1 STAT3 STAT5A STAT5B SYK TGFB1 TGFBI TGFBR2 TGFBR3 TNS3 TNS4 TRIP13 VCAM1 VCAN XCL1 XPO1
Column: srep31603-s5.xls-CD4_15a-GRB2
Caption: Supplementary Data S4

Genes (11): CAMP CD74 CST3 CTSB CTSG ELANE F9 FGR HCK LRP1 LYN
Column: srep31603-s5.xls-CD4_15b-CTSL1
Caption: Supplementary Data S4

Genes (10): CTSB CTSG CTSL LBP LRP1 MARCKS PLAUR RGS2 SERPINB13 SLPI
Column: srep31603-s5.xls-CD4_15b-SERPINB13
Caption: Supplementary Data S4

Genes (170): ABCA1 ABL2 ABLIM1 AHR AKAP11 AKAP13 AKAP9 AMH AR ARHGEF11 ATM ATP5IF1 BACH2 BATF3 BDP1 BIRC5 BIRC6 BPTF BRCA1 BST1 CAMK2D CASP8 CASP9 CAV1 CBX5 CCNB2 CCND3 CDC25C CDC42 CDCA3 CDCA8 CDK1 CDK12 CDK2 CDK5R1 CDKN1A CDKN2A CEBPB CENPA CHD3 CKB CKS2 COPS5 COX17 CREBBP CSNK2A2 CTNNB1 CTRB1 DDIT3 DUT EFEMP2 EGFR ELOA2 EP300 ERBB2 ERCC2 ERCC6 ERCC8 ESR1 ETS1 FAU FN1 FOXO1 FOXO3 FOXO4 FRYL FSTL3 GADD45B GAPDH GATA1 GDNF GORASP2 GSK3B GUCY1B1 GZMA H2AX H2AZ1 HERC2 HIVEP1 HMGB1 HNF4A HOXA1 HSP90AA1 HSPA1A HUWE1 IER3 IKBKE IL1R1 IL6ST INSR ITGA4 JUN JUND KAT2B KAT6B KAT7 KCNA2 KCNA4 KDM5A KDM6A KIF5B KPNB1 LUC7L2 LYST MACF1 MAD2L1 MAFB MAPK1 MAPK14 MAPK3 MAPT MDC1 MYCBP2 MYOD1 NDUFA13 NFKB1 NME1 NOD1 NR3C1 NTRK3 PAG1 PARP1 PBK PIK3R1 PIN1 PLCD3 PPARA PPIA PTK2 PTMS PXN RB1 RELA RIPK2 RNF11 RNF125 RPS27L RUNX2 S100A11 S100A4 S100A6 S100A8 SAT1 SCAND1 SGTA SKIL SLC25A5 SMAD3 SMAD4 SMAD7 SMAD9 SRRM2 STAT1 STAT3 STAT5B STMN1 STUB1 TBP TCF20 TCF3 TNFRSF1B TOP2A TP53 TP73 TRAF3 UBE2D1 UBE2I VAV1 WEE1 XRCC5
Column: srep31603-s5.xls-CD8_15a-PPP2R1B
Caption: Supplementary Data S4

Genes (163): ACKR1 AMH ANKRD52 ARHGEF11 BRCA1 CASP8 CASP9 CAV1 CCL3 CCND3 CDC25C CDC42 CDCA8 CDK1 CDK2 CDKN1A CDKN3 CEBPB CHD3 CKS2 COPS5 COX5B CREBBP CSNK2A2 CTNNB1 DAPK2 DDIT3 DOP1A EFEMP2 EGFR ELOA2 EP300 ERBB2 ERCC2 ERCC6 ERCC8 ESR1 ETS1 FOXO1 FOXO3 FOXO4 GADD45B GAPDH GATA1 GDNF GORASP2 GSK3B GZMB H2AX HMGB1 HMGB2 HNF4A HOXA1 HSP90AA1 HSPA1A HTT IKBKE IL6ST INCENP INSR JUN JUND KAT2B KAT7 KCNA4 KDM5A KIF1B KLF13 KLF7 KPNB1 LAG3 LARS2 LUC7L2 MAD2L1 MAFB MAPK1 MAPK14 MAPK3 MAPT MDC1 MGA MYOD1 MZB1 NBN NFKB1 NME1 NOD1 NR2C2 NR3C1 NUP153 PARP1 PBK PIK3R1 PIN1 PLK1 PPARA PPP2R1B PTK2 PTPN5 PXN RB1 RELA REV3L RGS16 RIPK2 RNF11 RPS10 RPS23 RSRC1 RUNX2 RYBP S100A6 S100A8 S100A9 S100B SAT1 SERPINA3 SET SGTA SKIC3 SKIL SLC25A5 SMAD3 SMAD4 SMAD7 SMAD9 SMURF1 SOCS4 SPP1 SRRM2 ST8SIA1 STAT1 STAT3 STAT5B STUB1 TANC1 TBP TCF3 TNFRSF1B TOB1 TOP2A TP53 TP73 TRAPPC6A TRIM37 TSC22D4 TUBA1B UBE2D1 UBE2I UBE3A UBR5 ULK2 UQCRQ USP9X VAV1 VIM WEE1 XRCC5 XRCC6 YWHAB ZBTB11 ZDHHC20 ZNF165
Column: srep31603-s5.xls-CD8_15a-RELA
Caption: Supplementary Data S4

Genes (17): ATM BIRC5 BIRC6 CASP7 CASP9 CCNB2 CDCA8 CDK1 CNOT7 FANCC FANCD2 H2AX H2AZ1 IL6ST KDM6A MDC1 PITPNM1
Column: srep31603-s5.xls-CD8_15b-CCNB2
Caption: Supplementary Data S4

Genes (25): CASP7 CASP9 CDCA8 CDK1 CDKN1A CDKN3 CKS2 CNOT7 DIABLO ERCC2 FANCC FANCD2 GADD45B GZMB H2AX HSPA1A HTT INCENP MDC1 MZB1 NBN PITPNM1 PLK1 TLE1 TOB1
Column: srep31603-s5.xls-CD8_15b-CDK1
Caption: Supplementary Data S4

Paper: PMC4992865
